Paper: PMC5392537
Source: Rummagene, which extracts columns of genes from supplementary tables. Genes are given as human symbols even where the study used another organism, and not in the table's order.

Column: mmc1.docx-2-Gene
Genes (40): AFF1, ARSG, BAZ2A, C9orf85, CEBPD, CLCN2, CSNK1D, CYP2E1, DCHS1, DPP8, DST, EIF3M, ERG, EVA1C, FXN, FZD9, GOLM2, GPR68, KLF14, NDUFA3, NHLRC1, NR2F2, P2RX6, PAPOLG, PAWR, PITPNM3, RASSF5, REEP1, RXRA, SCGN, SLC66A2, SLCO3A1, SSRP1, TBC1D23, TMEM263, TNFSF13B, TRIP10, UBE2V1, UCKL1, VGF
